Paper: PMC4076789
Gene lists read by software from the paper's tables and supplementary files (Rummagene). Names were converted to human gene symbols, whatever the organism studied; row order is not kept.

Column: 41592_2013_BFnmeth2650_MOESM330_ESM.xlsx-Sheet1-Unnamed_2
Caption: Network and its TCGA Pan-Cancer Analysis Working Group (contributing consortium members are listed in **Supplementary Note**)  Supplementary Table 1The antibody list for TCGA RPPA datasets (XLSX 34 kb)
Genes (137): ACACA, ACVRL1, AKT1S1, ANXA1, ANXA7, AR, ARAF, ARID1A, ASNS, ATM, BAD, BAK1, BAP1, BAX, BCL2, BCL2L1, BCL2L11, BECN1, BID, BRAF, BRCA2, CASP7, CAV1, CCNB1, CCND1, CCNE1, CCNE2, CDH1, CDH2, CDH3, CDKN1A, CDKN1B, CHEK1, CHEK2, CLDN7, COL6A1, CTNNB1, DIRAS3, DVL3, EEF2, EEF2K, EGFR, EIF4E, EIF4EBP1, EIF4G1, ERBB2, ERBB3, ERRFI1, ESR1, FASN, FN1, FOXM1, FOXO3, G6PD, GAB2, GAPDH, GATA3, HSPA1A, IGFBP2, INPP4B, IRS1, ITGA2, JUN, KDR, KIT, LCK, MAP2K1, MAPK1, MAPK14, MAPK8, MAPK9, MET, MRE11, MS4A1, MTOR, MYC, MYH11, MYH9, NDRG1, NF2, NFKB1, NOTCH1, NRAS, NRG1, PARK7, PCNA, PDCD4, PDK1, PEA15, PECAM1, PGR, PRDX1, PRKAA1, PRKCD, PRRT2, PTEN, PXN, RAD50, RAD51, RAF1, RB1, RBM15, RICTOR, RPS6, RPS6KA1, RPS6KB1, RPTOR, SCD, SERPINE1, SHC1, SMAD1, SMAD3, SMAD4, SQSTM1, SRC, SRSF1, STAT3, STAT5A, STK11, STMN1, SYK, TFRC, TGM2, TP53, TP53BP1, TSC1, TSC2, VHL, WWTR1, XBP1, XRCC1, XRCC5, YAP1, YBX1, YWHAB, YWHAE, YWHAZ
